Paper: PMC7013620
Gene lists read by software from the paper's tables and supplementary files (Rummagene). Names were converted to human gene symbols, whatever the organism studied; row order is not kept.

Column: ijerph-17-00602.nxml--Entry_Code
Caption: measure three dimensions of sense of place: place identity, place attachment, and place dependence (**Table 1**)  Sense of place measurementPI1PI2PI3PA1PA2PA3PD1PD2PD3
Genes (5): PAF1, PAGR1, PI3, SERPINA1, SERPINB1
